Paper: PMC11721306
Gene lists read by software from the paper's tables and supplementary files (Rummagene). Names were converted to human gene symbols, whatever the organism studied; row order is not kept.

Column: jciinsight-10-182260-s138.pdf-20-Unnamed_0
Genes (11): CASZ1, ELK4, HSF1, MAFK, NFATC3, RELA, ZNF101, ZNF275, ZNF442, ZNF746, ZSCAN22
